Paper: PMC9345973 (part 2 of 2)
Source: Rummagene, which extracts columns of genes from supplementary tables. Genes are given as human symbols even where the study used another organism, and not in the table's order.

Column: 41598_2022_17510_MOESM13_ESM.xlsx-Sheet1-Term
Caption: Supplementary Information 13
Genes (9): AR, NANOG, NFE2L2, SALL4, SMAD4, SOX2, TCF3, TP63, TRIM28

Column: 41598_2022_17510_MOESM8_ESM.xlsx-supplementary_output_Table_4-geneSymbol
Caption: In the pink module, 130 hub genes were identified (Supplementary output Table **4**)  Supplementary Information 8
Genes (128): ADAMTS2, ALDH18A1, ALPK2, APCDD1L, ARCN1, ARF4, ARFGAP2, ASCC3, AVEN, BMAL2, BMP1, C11orf24, C5orf15, CALU, CD276, CDH11, CDR2, CHPF, CHPF2, CKAP4, CMPK1, CNNM3, COL1A1, COL1A2, COL3A1, COL5A1, COL5A2, COPG1, CREB3L1, CTHRC1, DAP, DCBLD1, DEGS1, DESI2, ECM1, FAM114A1, FAP, FBN1, FKBP10, FKBP11, FKBP14, FN1, FNDC1, FNDC3B, FOXO4, FSTL1, GALNT10, GALNT5, GFPT1, GKAP1, GOLGA3, GOLGA5, GOLT1B, GORASP2, GPX8, HDLBP, HYCC1, IKBIP, INHBA, ITGAV, ITPK1, KDELR2, KDELR3, KHK, LAMB1, LIMS1, LOX, LOXL2, LRP12, MMP14, MMP2, MORF4L2, MPZL1, OSTC, P3H1, P3H4, P4HA2, PAPPA, PAPSS2, PDCD1LG2, PGM3, PLOD1, PLXNA1, PMM2, POSTN, PPIB, PSIP1, PXDN, RAB1A, RCN1, RCN3, REXO2, RNF217, RRBP1, RUNX1, SAR1A, SEC13, SEC24A, SEC24D, SEC61A1, SERPINE1, SERPINH1, SHC1, SLC17A9, SLC30A7, SLC35A2, SLC39A7, SLC7A6, SPARC, SSH1, STXBP5, SURF4, TAF13, TES, THBS2, TMEM165, TMEM214, TMEM38A, TMEM39A, TMEM45A, TNFAIP6, TSHZ3, UBE2Z, UGDH, VIPR1, WDR41, WNK2, ZNF469

Column: 41598_2022_17510_MOESM14_ESM.xlsx-Sheet1-TF
Caption: Supplementary Information 14
Genes (23): AR, ATF3, BRD2, CIITA, CREB1, FLI1, FOS, FOSL1, FOSL2, FOXA1, FOXA2, FOXP1, GATA1, HDAC1, JUN, JUND, KDM1A, MAZ, NANOG, NFYA, NFYB, NOTCH1, RFX5

Column: 41598_2022_17510_MOESM5_ESM.xlsx-supplementary_output_Table_1-DEGs_of_GSE122897
Caption: Two transcriptome-wide gene expression profiles of GSE**1**  Supplementary Information 5
Genes (988): ABAT, ABCC1, ABCC8, ABCD2, ABCG2, ABO, ACACB, ACAN, ACBD7, ACOT11, ACSBG1, ACSS1, ACTA1, ACTL6B, ACVR1C, ACY3, ADAM11, ADAM33, ADAMDEC1, ADAMTS14, ADAMTS9, ADAMTSL1, ADCY1, ADCY5, ADCY8, ADCYAP1R1, ADGRA1, ADGRB1, ADGRB3, ADGRG3, ADGRL3, ADGRV1, ADH1B, ADORA1, ADRA1D, ADRB1, AFF3, AGAP2, AGAP5, AGBL4, AGT, AGTR1, AIF1L, AIFM3, ALDH1A1, ALDH1L1, ALDH5A1, ALDH6A1, ALDOC, ALKAL1, ALKAL2, ALPK2, ALX3, ALX4, AMBP, AMER2, AMER3, ANGPT4, ANGPTL1, ANGPTL4, ANKRD1, ANKRD34C, ANKRD45, ANKS1B, AP3B2, APC2, APCDD1, APCDD1L, APOBEC2, AQP4, AQP6, AQP7, ARFGEF3, ARHGAP36, ARHGDIG, ARHGEF26, ARHGEF4, ARK2C, ARNT2, ARPP21, ART3, ART4, ASIC1, ASIC4, ASPA, ASPNAT, ASTN1, ASTN2, ATCAY, ATP10B, ATP13A4, ATP1A2, ATP1A3, ATP1A4, ATP1B2, ATP2B2, ATP6V0E2, ATP6V1G2, B3GAT1, B4GALNT4, BAALC, BBOX1, BCAN, BCHE, BCL2A1, BDH1, BEST3, BEX1, BEX2, BLK, BMP7, BRINP1, BRINP2, BRINP3, BRSK2, BSN, BTNL9, C14orf180, C16orf96, C1QTNF4, C2orf72, C2orf80, C3orf70, C5orf46, C5orf58, C6, C6orf132, CA10, CA11, CA12, CA14, CAB39L, CACNA1A, CACNA1B, CACNA1E, CACNB2, CACNG3, CACNG4, CACNG7, CACNG8, CADM1, CADM2, CADM4, CALHM4, CALN1, CALY, CAMK2A, CAMK2B, CAMK2G, CAMK2N1, CAMK2N2, CAMKV, CAMSAP3, CARMIL3, CASKIN1, CASQ1, CASQ2, CATSPER1, CAV3, CAVIN4, CCBE1, CCDC160, CCL21, CD19, CD300E, CDC20B, CDCP1, CDH10, CDH13, CDH20, CDH22, CDH7, CDH9, CDHR1, CDHR2, CDK5R2, CDKL2, CDKN2B, CELF3, CELF4, CELF5, CELSR2, CEND1, CFTR, CGN, CHD5, CHDH, CHGA, CHGB, CHP2, CHRM1, CHRNA2, CHRNA4, CHRNB2, CHRNB3, CILP2, CKB, CLCA2, CLCN2, CLDN10, CLDN14, CLEC9A, CLIC5, CLU, CMYA5, CNGA4, CNGB1, CNIH2, CNKSR2, CNNM1, CNTFR, CNTNAP2, CNTNAP4, COBL, COCH, COL10A1, COL11A1, COL19A1, COL1A2, COL20A1, COL28A1, COL3A1, COL4A1, COL4A3, COL4A4, COL4A6, COL5A1, COL5A2, COL9A1, COL9A2, COL9A3, COLEC12, CPAMD8, CPE, CPEB1, CPLX1, CPLX2, CPNE6, CPNE9, CRABP1, CRB1, CRB2, CREG2, CRHR1, CRLF2, CROCC2, CRTAC1, CRYGN, CRYM, CSDC2, CSMD1, CSMD3, CSPG5, CTLA4, CTNNA2, CTNNA3, CTNND2, CTTNBP2, CXCL14, CXCL5, CXCL9, CYP27B1, CYP2J2, CYP46A1, CYP4F11, DACH2, DAND5, DAPL1, DBP, DCX, DDIT4L, DDN, DDX25, DEGS2, DERL3, DES, DGKB, DGKG, DISP3, DLG2, DLGAP1, DLGAP3, DLL3, DMTN, DNAH9, DNAJC6, DOC2A, DOCK3, DOK6, DPP10, DPP6, DPYSL5, DRD1, DRD2, DSCAM, DSG1, DUSP9, EDA, EEF1A2, EFEMP1, EFR3B, EHF, ELAVL2, ELAVL3, ELFN2, ELMOD1, EMID1, EMILIN3, EMX1, ENHO, ENPEP, ENTPD2, ENTPD3, EPB41L4B, EPHA10, EPHA5, EPHB1, EPHB6, EPHX2, EPN3, ERBB4, ERC2, EREG, ERICH2, ERICH3, ESRRG, ETNPPL, EYA4, F11, F5, F7, FABP4, FAIM2, FAM135B, FAM163B, FAM167A, FAM181A, FAM184A, FAT3, FBN1, FBN2, FBN3, FBXL16, FBXO16, FBXO2, FCRL5, FER1L6, FGF13, FGF22, FGF5, FGF7, FGFR2, FGFR3, FHL5, FLRT1, FN1, FOXG1, FOXI2, FOXRED2, FREM1, FREM2, FRMPD1, FRMPD3, FRMPD4, FST, FSTL4, FSTL5, FZD3, GABBR1, GABBR2, GABRA1, GABRA2, GABRA3, GABRA5, GABRB3, GABRG1, GABRG2, GAD1, GAD2, GALNT12, GALNT5, GARIN5B, GATM, GDAP1L1, GDF7, GJB2, GJB6, GJC3, GLDC, GNAO1, GNAT2, GNG13, GNG3, GPC5, GPM6A, GPM6B, GPR12, GPR20, GPR37L1, GPR83, GPRC5B, GPT2, GREB1, GREM1, GRIA2, GRIA4, GRIK4, GRIK5, GRIN1, GRIN2A, GRIN2C, GRM3, GRM7, HAS2, HCN1, HDC, HEPACAM, HGFAC, HHATL, HHIP, HIF3A, HLF, HMGA2, HMSD, HMX1, HOXA5, HOXD1, HOXD8, HPCA, HPCAL4, HPR, HPSE2, HRC, HRH3, HS3ST3A1, HS3ST3B1, HSD17B14, HSH2D, HTR7, IDO1, IFITM10, IGDCC3, IGF2BP1, IGFL2, IGFN1, IGSF1, IGSF10, IGSF11, IHH, IL10, IL11, IL20RA, IL21R, IL24, IL31RA, IL6, INHBA, INPP5J, INSRR, IRF4, IRX2, ITGA2, ITGBL1, ITIH1, ITM2C, ITPKA, JAKMIP1, JAKMIP2, JCHAIN, JPH3, JPH4, KANK4, KBTBD13, KCNA2, KCNA3, KCNB1, KCNC1, KCNC2, KCND3, KCNF1, KCNH3, KCNIP1, KCNIP2, KCNIP3, KCNJ10, KCNJ11, KCNJ13, KCNJ16, KCNJ4, KCNJ9, KCNMA1, KCNN1, KCNQ2, KCTD4, KDR, KIAA1549, KIF1A, KIF21A, KIF5A, KIF5C, KIF6, KLF15, KLF17, KLHDC7A, KLHDC8A, KLHL23, KLHL32, KLHL34, KLHL41, KLKB1, KNDC1, KRT14, KRT18, KRT34, KY, L3MBTL4, LAMC2, LAX1, LCN12, LCNL1, LDHD, LGI1, LGI3, LGR5, LHFPL3, LHX2, LIPH, LIX1, LMO1, LMO3, LMO7, LMTK3, LONRF2, LOX, LRFN2, LRP4, LRRC10B, LRRC3B, LRRTM1, LRRTM2, LRRTM3, LRTM2, LSAMP, LSMEM2, LYPD6, LYPD6B, LZTS3, MACROD2, MAG, MAGI2, MAL2, MAOA, MAP2K6, MAPK4, MAPK8IP2, MAPT, MARVELD3, MAST1, MCF2, MEGF10, MEI4, MEX3B, MFAP5, MGAT4C, MGAT5B, MGP, MLANA, MLC1, MMD2, MMP1, MMP2, MOG, MPPED1, MPPED2, MS4A14, MSI1, MT3, MTMR7, MTSS2, MTTP, MXRA5, MYBPC1, MYEOV, MYH14, MYH15, MYL11, MYLK2, MYO16, MYO1G, MYO3A, MYOM3, MYRFL, MYT1, MYT1L, MZB1, NAALAD2, NALF2, NAP1L2, NBEA, NCAM1, NCAM2, NCAN, NDRG2, NDRG4, NDST4, NECAB1, NECAB2, NEDD9, NET1, NEURL1, NEUROD2, NEXMIF, NFASC, NKAIN4, NLGN3, NLGN4X, NLRP6, NNAT, NPAS3, NPTXR, NPY, NPY1R, NPY4R, NPY5R, NR2E1, NR3C2, NRAP, NRCAM, NRG2, NRIP2, NRTN, NRXN1, NSG1, NSG2, NTN1, NUPR2, NXPH1, NXPH2, NYAP1, ODAD1, OGDHL, OLFM2, OLIG1, OLIG2, OLR1, OMG, OPALIN, OPCML, OPRK1, OSBPL6, OSM, P2RY12, PACSIN1, PAK6, PALS2, PAPPA, PAQR6, PAQR8, PARP15, PAX1, PCDH15, PCDH19, PCDH8, PCDH9, PCDHGB1, PCDHGC3, PCP4L1, PCSK1N, PDYN, PDZK1, PDZRN4, PEG3, PENK, PER3, PHACTR3, PHF21B, PHF24, PHGDH, PHKG1, PHLPP1, PHYHIPL, PI15, PIEZO2, PIP5K1B, PKD1L2, PLA2G3, PLAC8, PLEKHB1, PLEKHN1, PLIN2, PLN, PLOD2, PLPPR1, PLPPR5, PLSCR2, PLVAP, PMEL, PMP2, PNMA3, PNMA8B, PNPLA3, PODXL2, POMC, POSTN, PPARGC1A, PPARGC1B, PPL, PPP1R1A, PPP1R1B, PPP1R9A, PPP2R2B, PPP2R2C, PRKCZ, PRMT8, PRODH, PRR15, PRR18, PRR36, PRRG3, PRRT4, PRRX2, PSAT1, PSD, PSD2, PTCH1, PTGDS, PTHLH, PTPN5, PTPRD, PTPRH, PTPRT, PTPRZ1, RAB26, RAB3IP, RAB6B, RAB9B, RALGPS1, RALYL, RAP1GAP, RARRES1, RASGRF1, RASSF6, RBFOX3, RBPMS2, RERGL, RETREG1, RFX4, RGMA, RGPD2, RGR, RGS20, RGS6, RGS7, RIC3, RIMKLA, RIMS1, RIMS3, RIPK4, RLBP1, RNF150, RNF157, RORB, RPH3A, RSPO2, RUNDC3A, RUNX1, RYR1, SALL2, SAMD12, SAMD9, SAXO2, SCD5, SCG3, SCGB3A2, SCN1A, SCN3B, SDK1, SELP, SEPTIN3, SERINC2, SERPIND1, SERPINE1, SEZ6, SEZ6L, SFXN5, SH2D6, SH3GL3, SHANK1, SHANK2, SHC3, SHISA7, SHISA9, SHOX2, SIGLEC12, SLAMF7, SLAMF9, SLC11A1, SLC12A5, SLC13A3, SLC13A4, SLC13A5, SLC16A11, SLC16A14, SLC16A9, SLC17A7, SLC17A9, SLC1A2, SLC1A3, SLC1A6, SLC22A3, SLC22A6, SLC22A8, SLC25A18, SLC25A23, SLC25A48, SLC29A4, SLC2A12, SLC2A4, SLC30A10, SLC32A1, SLC35F1, SLC38A11, SLC38A3, SLC39A12, SLC47A1, SLC4A4, SLC51B, SLC5A5, SLC60A1, SLC6A1, SLC6A11, SLC6A12, SLC6A13, SLC6A20, SLC6A3, SLC6A4, SLC6A6, SLC7A10, SLC7A3, SLC8A2, SLC9A2, SLCO1A2, SLCO1C1, SLCO2A1, SLFN14, SLITRK1, SLITRK2, SLITRK3, SMIM10L2A, SMIM45, SMTNL2, SNAI1, SNAP25, SNAP91, SNCAIP, SNCB, SNORC, SORBS2, SORCS3, SOWAHA, SOX1, SOX2, SOX21, SPIB, SPINK1, SPIRE2, SPMIP5, SPTBN2, SPTBN4, SPX, SRRM4, SSTR2, ST8SIA3, STAC2, STAP1, STARD5, STC2, STMN4, STOX1, STUM, STX1B, STXBP5L, SULF1, SULT1E1, SULT4A1, SUSD4, SV2B, SVOP, SYBU, SYN2, SYNPR, SYP, SYT1, SYT14, SYT4, SYT5, SYT7, SYT9, TACSTD2, TAFA4, TAGLN3, TCEAL2, TCEAL5, TCEAL6, TCF21, TEF, TEX15, THBS2, TKTL1, TLCD3B, TM7SF2, TMEM132B, TMEM132D, TMEM145, TMEM151B, TMEM179, TMEM35A, TMEM38B, TMEM45B, TMOD2, TNF, TNFAIP3, TNFRSF13B, TNFSF18, TNNT1, TNNT2, TNR, TOX, TPD52, TRIM67, TRIM9, TRPM3, TSPAN19, TSPAN7, TSPOAP1, TTBK1, TTC9B, TTYH1, TUB, TUBB4A, TUNAR, UNC13C, UNC45B, UNC5D, UNC79, UNC80, UPP2, USP44, USP51, VCAN, VEGFD, VEPH1, VIPR1, VNN1, VSTM2A, VSTM2B, VSTM4, VSX1, VWA5B1, VWA5B2, WASF3, WDR17, WFDC2, WFIKKN2, WIF1, WNK2, WNK4, WNT6, WNT7A, WNT7B, WSCD1, WWC1, XK, YBX2, ZBP1, ZC3H12A, ZCCHC18, ZDHHC11B, ZDHHC22, ZFHX2, ZIC3, ZMAT4, ZNF157, ZNF385B, ZNF536, ZNF711, ZNRF3, ZSCAN1

Column: 41598_2022_17510_MOESM6_ESM.xlsx-supplementary_output_Table_2-DEGs_of_GSE157628
Caption: The transcriptome-wide microarray dataset GSE1576**2**  Supplementary Information 6
Genes (1973): A1CF, AARS2, AASDHPPT, ABCA12, ABCA8, ABCB5, ABCC10, ABCD3, ABCG2, ABCG8, ABHD12B, ABLIM3, ABO, ABRA, ABRAXAS2, ACAN, ACAT1, ACCS, ACMSD, ACOX2, ACSM2A, ACSM3, ADAD1, ADAM11, ADAMTS3, ADAMTS5, ADAMTS9, ADARB1, ADARB2, ADCK2, ADCY1, ADGRD1, ADGRF5, ADGRG2, ADGRG5, ADGRG6, ADGRL4, ADISSP, ADNP, ADO, ADORA1, ADRA2B, ADRB1, ADRB2, ADSS2, ADTRP, AFF3, AGTR1, AGXT, AIRIM, AKAP17A, AKIRIN1, ALCAM, ALDH1A1, ALDH1A3, ALDOB, ALDOC, ALG12, ALG9, ALPK3, ALPL, ALX1, AMH, AMHR2, AMPD1, ANAPC13, ANGEL2, ANGPTL5, ANGPTL6, ANGPTL7, ANKIB1, ANKRD40CL, ANO9, ANXA3, AP3M2, APLNR, APOA1, APOC4, APOD, APOE, APOL1, APOL6, AQP12A, AQP3, AQP6, AQP7, AR, ARFGAP2, ARFGEF1, ARFGEF3, ARHGAP20, ARHGAP24, ARHGAP29, ARHGAP39, ARHGAP40, ARHGAP45, ARHGDIA, ARHGEF10L, ARHGEF3, ARID2, ARL14EP, ARL15, ARL5C, ARL6IP1, ARL6IP5, ARMC3, ARMC9, ARMCX3, ASB12, ASB9, ASCC2, ASCL2, ATCAY, ATF6B, ATF7IP, ATG4B, ATP10A, ATP12A, ATP13A2, ATP2B1, ATP2C1, ATP5F1B, ATP6V0B, ATP6V1H, ATP8B4, ATXN7, AURKB, AWAT2, AZU1, B2M, B3GNT2, B3GNT3, B3GNT5, B4GALNT4, B4GALT1, BAG1, BAIAP2L1, BARHL2, BATF, BAZ2A, BCAT2, BCCIP, BCHE, BCL3, BCL6B, BDKRB1, BDNF, BEAN1, BEST2, BGN, BHLHA15, BHMT2, BIN3, BIRC3, BLCAP, BMF, BMP8B, BMX, BNC2, BNIP1, BOD1L2, BPIFC, BSND, BSX, BTBD1, BTN3A2, BTNL2, BTNL3, BTNL9, C10orf67, C10orf90, C11orf21, C12orf42, C12orf43, C16orf82, C17orf58, C18orf21, C18orf54, C19orf81, C1QL1, C1QL2, C1QTNF3, C1QTNF4, C1RL, C1S, C1orf116, C1orf21, C1orf226, C20orf144, C20orf173, C22orf15, C2CD4B, C3orf18, C3orf22, C3orf62, C4orf50, C5AR1, C5orf52, C6orf120, C6orf132, C7, C8G, C8orf76, CA14, CA3, CA6, CA8, CA9, CABP2, CABP4, CACNA1A, CACNA1B, CACNA1G, CACNA1H, CACNA1S, CACNA2D2, CACNG1, CACNG4, CADPS, CALHM5, CAMK2B, CAMK2G, CAMSAP3, CAPS, CAPZA3, CARD10, CARD11, CARD9, CARNS1, CASP14, CASP4, CASP5, CASP7, CASQ2, CASS4, CATSPER3, CCDC102B, CCDC120, CCDC126, CCDC137, CCDC183, CCDC25, CCDC3, CCDC33, CCDC42, CCDC62, CCDC8, CCDC80, CCDC85C, CCDC9B, CCL16, CCL17, CCL20, CCL21, CCL25, CCL3, CCL4, CCN4, CCNB3, CCNC, CCNP, CCT5, CCT6A, CCZ1, CD151, CD1B, CD244, CD300C, CD300LG, CD44, CD69, CD74, CD83, CD8B, CDA, CDC20, CDC20B, CDC42EP1, CDC6, CDC7, CDCA3, CDCA4, CDCA5, CDH15, CDH4, CDHR5, CDK17, CDKL3, CDKN1C, CDS2, CDX2, CEACAM16, CEL, CELA2B, CEMP1, CEP135, CERKL, CFAP157, CFAP263, CFAP57, CFAP58, CFAP73, CFAP90, CFAP97, CFB, CFC1, CFH, CFHR3, CGNL1, CHADL, CHD5, CHFR, CHL1, CHRFAM7A, CHRM3, CHRNA4, CHRNA7, CHRND, CHST2, CIAO1, CIB3, CIB4, CIDEA, CIMIP2C, CLCN3, CLCN5, CLDN11, CLEC10A, CLEC18C, CLEC1B, CLEC4A, CLIC6, CLIP4, CLMP, CLPSL1, CLRN2, CMIP, CNIH2, CNMD, CNTF, CNTN4, COA7, COG7, COL20A1, COL4A6, COL5A2, COL9A2, COLEC11, COLEC12, COMMD10, COMP, COP1, COQ2, CORO1C, COTL1, COX11, CP, CPD, CPLANE1, CPT1C, CRACDL, CREB3L3, CREB3L4, CRIP1, CRK, CRLF1, CRLF2, CRLS1, CRX, CRYBA2, CRYBB1, CRYBB3, CRYBG2, CRYBG3, CRYGC, CSAD, CSF3, CSGALNACT2, CSH2, CSHL1, CSTPP1, CTF1, CTLA4, CUL2, CXCL1, CXCL2, CXCL8, CXCR4, CXorf49B, CYB5B, CYP1A1, CYP1B1, CYP39A1, CYP3A4, CYP3A5, CYP3A7, CYP46A1, CYP4A22, CYP7B1, CYRIA, CYTH1, CYTL1, DAO, DAW1, DBP, DBX1, DCAF12L2, DCAF15, DCDC1, DCK, DCTN5, DCTPP1, DCXR, DDB2, DDC, DDIT4, DDX3Y, DDX47, DDX50, DEFA5, DEFB119, DEFB121, DEFB123, DEFB128, DHDH, DHRS2, DHRS7C, DHX16, DHX33, DHX34, DISP3, DKK4, DLC1, DLK2, DLX1, DMAC2, DMBX1, DMC1, DMGDH, DMPK, DNAH3, DNAH9, DNAI1, DNAJB13, DNAJB8, DNAJC6, DNAL4, DNER, DNLZ, DOCK2, DOCK5, DOCK6, DOCK9, DOK4, DOK7, DPCD, DPF1, DPH2, DPH6, DPYD, DRAXIN, DRC10, DRC3, DRC5, DRC7, DRC8, DRD1, DRGX, DSCAM, DSE, DSEL, DSP, DSPP, DUOXA2, DUSP14, DUSP26, DUSP5, DYNLRB2, E2F5, EAF1, EARS2, ECEL1, ECHDC3, EDNRA, EEF1AKMT1, EEF1AKMT3, EFHC2, EFHD1, EFNB2, EID2B, EIF1AY, EIF2B4, EIF2B5, EIF2S2, EIF3I, EIF4E1B, EIF4E3, ELK3, ELMO1, ELOA, ELOB, ELOVL6, ELOVL7, EMCN, EMP1, EMX1, ENC1, ENGASE, ENO2, ENO4, ENPP6, ENTPD8, EPB41L4B, EPS8L3, ERBB2, ERBB3, ERF, ERFE, ERGIC2, ERI3, ERO1B, ERP44, ESCO1, ESPNL, ESR2, ETS2, ETV2, ETV3, ETV4, EVC2, EVI5L, EVX2, EXD2, EXD3, EXOC3L1, EXOC3L2, EXTL3, EYA1, FABP2, FABP6, FAM110C, FAM114A2, FAM117B, FAM120A, FAM124A, FAM131B, FAM151A, FAM156B, FAM162B, FAM163B, FAM167B, FAM171A2, FAM177B, FAM180A, FAM181B, FAM194C, FAM234A, FAM32A, FAM3B, FAM3C, FAM76B, FAM78B, FAM89A, FAM90A7, FARP2, FASTKD1, FAT3, FAT4, FBLN1, FBLN2, FBLN5, FBP2, FBXL16, FBXL20, FBXO11, FBXO15, FBXO2, FBXO27, FBXO36, FCER2, FCHO1, FCN1, FERMT3, FEV, FEZF1, FEZF2, FFAR3, FGD6, FGF5, FGFR1, FGFR4, FHIT, FHL2, FIGNL1, FKBP14, FLNB, FLRT2, FLVCR1, FLYWCH1, FLYWCH2, FMNL1, FMO3, FNDC7, FNTB, FOLR1, FOLR3, FOXA1, FOXB2, FOXC2, FOXF1, FOXF2, FOXJ1, FOXJ2, FOXK1, FOXO3, FOXP3, FOXP4, FOXQ1, FOXR1, FOXS1, FRRS1L, FSCN1, FSCN3, FSD2, FTCD, FUS, FUT8, FXR1, FXYD6, FZD1, FZD10, FZD2, FZD3, FZD6, G2E3, GAB4, GABPB1, GABRB3, GAD1, GALK1, GALNT15, GALR2, GARIN5A, GARIN5B, GATA4, GATC, GBP1, GBP4, GBX2, GCH1, GCM2, GDF1, GDF10, GDNF, GDPGP1, GFAP, GFM1, GFOD2, GGPS1, GH1, GH2, GIMAP7, GIMAP8, GINS2, GINS4, GJC1, GJC2, GLCE, GLIPR1L2, GLOD5, GMEB2, GML, GNA14, GNA15, GNAT1, GNAT2, GNAT3, GNG2, GNL1, GNPNAT1, GNRH2, GOLGA1, GOLGA6L6, GOLGA7B, GOSR1, GP1BB, GP9, GPAA1, GPATCH3, GPC4, GPD1, GPHN, GPR132, GPR171, GPR173, GPR179, GPR32, GPR35, GPR4, GPR65, GPR78, GPR85, GPRASP2, GPT, GPT2, GRAP2, GRHL2, GRIA1, GRID2IP, GRPEL2, GRXCR1, GRXCR2, GSC2, GSDMB, GSTA2, GSX1, GTF2F1, GTPBP10, GTPBP4, GUCA2B, H1-3, H2AC1, H2AC12, H2AC4, H2AC8, H2BC3, H4C1, H4C11, H4C13, H4C3, H4C4, H6PD, HACD1, HADH, HAGHL, HAPLN2, HBEGF, HBM, HCFC1R1, HDC, HEATR4, HEBP1, HEG1, HELT, HEMK1, HEPN1, HES3, HEY1, HHIPL1, HHLA1, HIC1, HK3, HLA-DMB, HLA-DQA1, HLA-DRB1, HLA-DRB5, HLA-F, HMCN2, HMG20B, HMGA2, HMGB4, HMGCL, HNF1A, HNRNPD, HORMAD1, HOXA10, HOXA11, HOXA6, HOXB2, HOXB3, HOXC12, HPD, HPF1, HPN, HS3ST5, HSBP1, HSD11B1, HSD3B7, HSH2D, HSPB1, HTATSF1, HTR1B, HTR2A, HTR3C, HTR5A, HTR6, HTRA3, HYAL1, HYDIN, HYI, HYKK, IBA57, ICAM1, ICMT, ICOSLG, ID4, IDO1, IER3, IFI27L2, IFI44, IFNA4, IFNG, IFNGR1, IFNL1, IFT57, IGBP1, IGF1, IGF2, IGFALS, IGFBP2, IGFL1, IGSF1, IGSF11, IGSF3, IL15RA, IL16, IL17RC, IL17RD, IL17RE, IL19, IL1RAP, IL2, IL21, IL27RA, IL2RA, IL5RA, INHA, INHBB, INMT, INPP5B, INSIG1, INSIG2, INSRR, INSYN2B, INTS3, IPO5, IQCF2, IQCF6, IQCN, IQSEC3, IRAK2, IREB2, IRF2, IRF6, ITGA3, ITGA6, ITGAM, ITIH2, ITPR3, ITPRID2, ITPRIPL1, IVL, IWS1, IZUMO1R, JADE3, JAM3, JMJD6, JRKL, JSRP1, JUNB, JUND, JUP, KALRN, KANK1, KAT6B, KATNIP, KBTBD2, KCNA6, KCNA7, KCNAB3, KCNC1, KCND2, KCNE2, KCNE3, KCNF1, KCNG4, KCNH6, KCNIP4, KCNJ13, KCNJ2, KCNJ4, KCNK13, KCNK2, KCNK4, KCNMB3, KCNN3, KCNN4, KCNQ1, KCTD12, KCTD3, KDELR3, KDM5D, KDM7A, KHDRBS1, KIAA1549L, KIAA1586, KIF18B, KIF20A, KIF26B, KIF27, KIR2DL5A, KLF4, KLHDC10, KLHL13, KLHL20, KLHL41, KLK11, KLK12, KLK4, KLK6, KLK9, KLRF1, KNG1, KPNA3, KPRP, KRCC1, KRT36, KRTAP10-7, KRTAP2-4, KRTAP26-1, KRTAP6-1, KSR1, LACC1, LACTB, LAGE3, LAIR1, LAMA2, LAMP5, LCA5L, LCE2D, LCE3A, LCK, LCP2, LCTL, LDAF1, LDB2, LDOC1, LEFTY2, LGALS14, LGALS3BP, LHFPL1, LHFPL5, LHX1, LHX5, LIG3, LILRA5, LILRB5, LIME1, LIN37, LIN7A, LINGO1, LIPG, LMOD3, LMX1A, LNX1, LOC100129098, LOC441239, LPIN3, LPO, LRATD2, LRCH2, LRFN2, LRIF1, LRP3, LRRC18, LRRC19, LRRC23, LRRC38, LRRC3C, LRRC45, LRRC47, LRRC58, LRRC70, LRRC72, LSMEM1, LUZP1, LYSMD2, MAGEC1, MAJIN, MALRD1, MAMLD1, MANBA, MANSC1, MAP1S, MAP3K7, MAP4K3, MAP7D2, MAPK11, MAST1, MATK, MATN2, MATN4, MAX, MBIP, MCTP1, MCTP2, MECOM, MED31, MELTF, METAP1D, METTL23, METTL3, MFAP4, MFSD2B, MFSD6L, MGAT1, MGAT5B, MGMT, MIA2, MIER3, MIF4GD, MIX23, MLANA, MLKL, MLLT6, MLST8, MMEL1, MMRN2, MOB3B, MOGAT2, MOGAT3, MORF4L2, MORN3, MOV10L1, MOXD1, MPC1, MPP4, MPPED1, MPZ, MRAP2, MROH2A, MRPL15, MRPL44, MRPL46, MRPS18A, MRPS7, MRTFA, MS4A10, MS4A18, MS4A5, MSANTD3-TMEFF1, MSI1, MTA1, MTA2, MTCL3, MTHFD2L, MTMR14, MTPAP, MTPN, MTRR, MUC5B, MUC7, MXRA8, MYBPC1, MYBPH, MYCN, MYEF2, MYH10, MYH13, MYH6, MYLK2, MYO15B, MYO1A, MYOM2, MYOZ1, MYOZ3, MYPOP, MZT2A, NAALADL2, NAGLU, NALCN, NAV1, NCAPG, NCF1, NCF2, NCF4, NCOA6, NCOA7, NCR1, NCR2, NDRG1, NDUFA6, NEBL, NEFL, NEK8, NEMP1, NEMP2, NEU3, NEUROD2, NEXN, NFKB1, NFKBIA, NFRKB, NHLRC2, NIBAN3, NIPAL1, NKD2, NKPD1, NKX2-5, NKX2-6, NKX2-8, NLRP2, NME7, NMS, NOD1, NOL7, NOP53, NOP9, NPAS1, NPB, NPIPB3, NPM2, NPM3, NPPB, NPPC, NPR1, NPRL3, NPS, NPVF, NPW, NR0B2, NR2E1, NR2E3, NR2F1, NR4A1, NRARP, NRIP1, NRL, NRSN1, NRTN, NSDHL, NSL1, NT5C, NT5C1A, NTMT2, NTN3, NTRK1, NTSR2, NUDT15, NUDT19, NUMA1, NUP153, NUP160, NUTM1, NUTM2D, NWD2, NXF1, NXPE3, NXPH3, OAS1, OBSCN, OCA2, OLFM1, OLR1, OPA1, OR10AD1, OR10G3, OR10H1, OR11H4, OR1I1, OR1K1, OR1L1, OR1N1, OR2C1, OR2J3, OR2L3, OR2T12, OR2T34, OR4D11, OR4D2, OR4M1, OR52A1, OR52B4, OR52E4, OR52L1, OR5A2, OR5M3, OR6B3, OR9Q2, ORAI1, OSBPL3, OSBPL8, OTOP3, OTUB2, OTUD6B, OTX1, OVGP1, OXLD1, P2RX1, P2RY4, P3H3, P4HA3, PACSIN2, PAEP, PAGR1, PAICS, PAK2, PALM2AKAP2, PAN3, PAPSS2, PAQR5, PARN, PARP10, PARP11, PARP12, PATJ, PAX2, PAX6, PAX7, PCDH10, PCDHA4, PCED1A, PCSK1N, PCSK2, PCSK4, PCSK5, PCSK6, PDCD1LG2, PDE4B, PDE6C, PDE6D, PDE7B, PDGFD, PDGFRL, PDK2, PDK4, PDPN, PDRG1, PDS5A, PDZD7, PEAR1, PELI1, PET117, PEX26, PEX6, PFDN6, PFN3, PFN4, PGAP2, PGF, PGGT1B, PGLYRP4, PGM2L1, PGM5, PGPEP1, PHF10, PHLPP2, PHYHIP, PI4KB, PIBF1, PIDD1, PIGW, PIK3CD, PIK3R3, PIK3R5, PITPNB, PITPNM2, PKD2L1, PKLR, PKNOX2, PKP1, PLA1A, PLA2G2C, PLA2G2D, PLA2G2F, PLAT, PLAU, PLB1, PLCG2, PLCL2, PLEK, PLEKHA1, PLEKHA6, PLEKHG1, PLEKHH1, PLIN1, PLK1, PLOD1, PLPP1, PLPPR3, PLS1, PLTP, PLXNA4, PLXNC1, PMEPA1, PMF1, PMF1-BGLAP, PNLIPRP1, PNMA2, PNMA5, PNMA8A, PNPLA5, PNPT1, POFUT2, POLE3, POLG2, POLR1A, POMP, POU4F3, PPA1, PPID, PPP1R16B, PPP1R26, PPY, PRAG1, PRAM1, PRAMEF12, PRAMEF7, PRB1, PRB4, PRDM10, PRDM13, PRDM4, PRG4, PRKCG, PRKX, PRM1, PROC, PRPF3, PRPF31, PRPF38B, PRPF4, PRR12, PRR18, PRR32, PRR5L, PRRC2C, PRRT2, PRSS12, PRSS50, PRSS57, PRSS8, PRXL2C, PRY2, PSENEN, PSG3, PSG6, PSMA2, PSMD13, PSPN, PTCHD4, PTCRA, PTGDR, PTGIS, PTGS2, PTH, PTHLH, PTK6, PTN, PTPN20, PTPN21, PTPRD, PTPRJ, PTX3, PVALEF, PWWP2A, PYCARD, PYHIN1, QRICH2, QSOX2, RAB11A, RAB13, RAB17, RAB37, RAB44, RAB6D, RAC3, RACGAP1, RAD18, RADIL, RAET1E, RALGAPA2, RAMP1, RANBP2, RANBP6, RANGRF, RAPGEF1, RAPGEF4, RAPSN, RARRES1, RASGEF1C, RASGRP3, RASL11A, RASL11B, RAX, RBBP5, RBBP8NL, RBFA, RBM19, RBM22, RBM26, RBM28, RBM4, RBMY1B, RC3H1, RC3H2, RCBTB1, RCC2, RCHY1, RCN1, RDH13, RDH16, RDX, REDIC1, REL, REN, REP15, REV1, RGL2, RGP1, RGR, RGS1, RGS3, RGS5, RHBG, RHCG, RHOJ, RHOV, RHPN1, RIBC1, RIN2, RIOK2, RIPOR3, RIPPLY2, RIT1, RND1, RNF130, RNF175, RNF186, RNF216, RNF6, RNGTT, ROBO2, RPA3, RPGR, RPGRIP1, RPH3A, RPN1, RPN2, RPS4Y1, RPS4Y2, RPS6KA3, RRAD, RREB1, RRN3, RTF1, RTL8A, RUVBL1, RXFP2, RYBP, RYR2, S100A3, S100B, S100PBP, S1PR1, S1PR4, SACK1E, SAMSN1, SAP25, SARDH, SAT1, SBK2, SCAND1, SCAP, SCARA5, SCARF1, SCEL, SCGB1D1, SCIMP, SCN4B, SDC2, SDCBP, SEBOX, SEC14L3, SEC23A, SEC23IP, SEH1L, SELENOS, SEMA4A, SEMA4G, SEMA6B, SENP8, SERGEF, SERPINA10, SERPINA12, SERPINA2, SERPINA9, SERPINB7, SERPIND1, SERPINI2, SF3A2, SF3B2, SFMBT1, SFRP4, SFT2D2, SFTPC, SFXN1, SFXN2, SGCA, SH2D3C, SH2D4A, SH2D4B, SH2D5, SH2D6, SH3BP5, SH3PXD2B, SHBG, SHC3, SHC4, SHD, SHE, SHH, SHISA2, SHISAL1, SHPRH, SHTN1, SIDT1, SIGLEC1, SIGLEC10, SIGLEC12, SIGLEC6, SIPA1L2, SIRPA, SIRPB2, SIRT7, SIX3, SIX5, SKIC3, SKOR1, SLC10A5, SLC11A2, SLC12A6, SLC13A2, SLC13A3, SLC13A5, SLC14A1, SLC15A1, SLC16A14, SLC16A2, SLC16A6, SLC1A1, SLC22A11, SLC22A12, SLC22A13, SLC22A25, SLC24A4, SLC25A22, SLC25A41, SLC26A1, SLC28A1, SLC2A11, SLC2A12, SLC2A8, SLC30A2, SLC35D1, SLC35E2B, SLC35F1, SLC35F2, SLC36A3, SLC36A4, SLC37A2, SLC38A11, SLC39A5, SLC44A3, SLC4A10, SLC4A8, SLC7A1, SLC7A11, SLC9A8, SLCO2B1, SLFN13, SLFN14, SLIT2, SMAD5, SMAD9, SMARCD3, SMC1B, SMIM10, SMIM24, SMIM45, SMIM5, SMIM9, SMOC2, SMTN, SMURF1, SMURF2, SNORC, SNRPB, SNRPD1, SNU13, SNX22, SNX4, SNX8, SNX9, SOCS2, SOCS6, SOD3, SORL1, SOST, SOWAHC, SOX17, SOX7, SP110, SP6, SPACA1, SPACA3, SPACA6, SPATA2, SPDYE1, SPIN4, SPMIP6, SPMIP9, SPN, SPPL2C, SPRR2A, SRARP, SRD5A2, SRGN, SRL, SRPX2, SRRM3, SRRM4, SRSF12, SRSF5, SS18L1, SSNA1, SSTR2, SSX5, ST3GAL5, ST6GALNAC1, ST6GALNAC6, STAC3, STARD7, STARD8, STAU2, STC1, STIL, STIM2, STK32B, STK33, STX11, STX1B, STX6, SUCO, SUGT1, SULT1B1, SULT1C2, SULT1C4, SULT2B1, SUN5, SUSD2, SUSD4, SUV39H2, SVIP, SWAP70, SYCE1L, SYCN, SYCP1, SYCP2, SYN3, SYNE3, SYNGR3, SYNM, SYNPO2L, SYP, SYT11, SYT13, SYT8, SYTL1, SYTL2, SYTL4, TAAR1, TAF1B, TAF1D, TAF6, TAF9B, TAFA5, TAL1, TANC1, TARBP1, TAS1R1, TAS2R10, TAS2R14, TATDN1, TAX1BP3, TBC1D10C, TBC1D21, TBC1D26, TBCD, TCEA3, TCEAL3, TCEAL7, TCERG1L, TCF19, TCF23, TCHH, TCIM, TCP11, TCTA, TEDC1, TEKT4, TEKTIP1, TESPA1, TEX264, TEX30, TEX44, TF, TFB2M, TFF1, TFIP11, TFPT, TGFA, TGFBR3, TGM6, THEM5, THRSP, TIAM1, TIE1, TIFA, TIMD4, TIMM23, TIMP4, TLCD3A, TLNRD1, TLR3, TLR6, TLX2, TM4SF5, TMC4, TMC8, TMCO6, TMEM102, TMEM106A, TMEM125, TMEM130, TMEM144, TMEM151B, TMEM158, TMEM164, TMEM170A, TMEM171, TMEM174, TMEM186, TMEM191B, TMEM212, TMEM214, TMEM220, TMEM232, TMEM233, TMEM255B, TMEM33, TMEM47, TMEM53, TMEM67, TMEM71, TMEM89, TMPPE, TMPRSS11E, TMSB4X, TMTC3, TMUB1, TNF, TNFAIP1, TNFAIP3, TNFRSF10A, TNFSF11, TNFSF13, TNFSF4, TNFSF9, TNNI2, TNNI3, TNNT2, TNNT3, TNPO1, TNPO3, TNRC6B, TNS4, TOB2, TOM1, TOR1AIP1, TOR1AIP2, TP53AIP1, TP53BP1, TP53TG5, TP63, TPCN2, TPH1, TPM3, TPX2, TRABD2A, TRAIP, TRAPPC6B, TRARG1, TREH, TRIM13, TRIM2, TRIM27, TRIM40, TRIM42, TRIM45, TRIM46, TRIM48, TRIM54, TRIM56, TRIM7, TRIT1, TRMT9B, TRPM3, TRPM4, TRPM7, TRPM8, TSC22D3, TSGA13, TSPAN31, TSPAN6, TTC19, TTC23L, TTC34, TTC4, TTLL11, TTLL12, TTN, TUBG1, TULP2, TUSC3, TUT1, TUT4, TVP23B, TVP23C-CDRT4, TXNRD3, U2SURP, UBA2, UBASH3B, UBE2S, UBE3D, UBP1, UBTD2, UBXN2A, UBXN7, UCN3, UFD1, UHRF2, ULK4, UNC5A, UPK1A, UPK1B, UPP1, USF1, USH1C, USP18, USP22, USP24, USP25, USP46, USP48, USP9Y, UTS2B, UTS2R, VAC14, VAMP5, VANGL2, VCAM1, VCX2, VEGFC, VGLL4, VIPR1, VN1R1, VOPP1, VPS33B, VPS4B, VSTM2A, VWCE, WBP4, WDPCP, WDR11, WDR24, WDR36, WDR46, WDR49, WDR64, WDR74, WDR87, WEE2, WFDC12, WFDC5, WHRN, WNT1, WNT2, WNT5B, WNT7A, WNT8A, WNT9A, WTIP, WWOX, XAGE2, XG, XK, XKR4, XTBD1, YPEL4, YRDC, YTHDC2, ZBED3, ZBED4, ZBTB16, ZBTB22, ZBTB3, ZBTB42, ZBTB47, ZBTB8B, ZC3H10, ZC3H12A, ZC3H12C, ZCCHC17, ZDHHC15, ZDHHC3, ZEB2, ZFC3H1, ZFP14, ZFP37, ZFY, ZGLP1, ZHX1, ZHX2, ZIC3, ZKSCAN5, ZMYM3, ZNF154, ZNF165, ZNF18, ZNF20, ZNF213, ZNF217, ZNF22, ZNF235, ZNF25, ZNF263, ZNF280A, ZNF283, ZNF362, ZNF367, ZNF44, ZNF444, ZNF467, ZNF487, ZNF497, ZNF516, ZNF524, ZNF563, ZNF564, ZNF584, ZNF622, ZNF646, ZNF649, ZNF652, ZNF699, ZNF700, ZNF710, ZNF75A, ZNF77, ZNF772, ZNF778, ZNF785, ZNF853, ZNF90, ZNHIT6, ZNRF3, ZP3, ZP4, ZRANB3, ZSCAN12, ZSCAN29, ZWILCH
